Paper: PMC7902597
Gene lists read by software from the paper's tables and supplementary files (Rummagene). Names were converted to human gene symbols, whatever the organism studied; row order is not kept.

Column: 13353_2018_Article_459.nxml--Code
Caption: fragments reflected demethylation changes and exhibited similarity to annotated sequences in the GenBank (Table **6**)  BLAST results of the DNA methylation polymorphic sequencesF1F2F3F4F5F6F7F8F9F10
Genes (8): F5, F3, F10, F2, F9, ATP5PF, F7, F8
